Paper: PMC4617751
Source: Rummagene, which extracts columns of genes from supplementary tables. Genes are given as human symbols even where the study used another organism, and not in the table's order.

Column: v1.xml-Table_4-IHC_Marker
Genes (5): CD8A, CD4, CD68, CD163, PTPRC
